Paper: PMC12023520
Source: Rummagene, which extracts columns of genes from supplementary tables. Genes are given as human symbols even where the study used another organism, and not in the table's order.

Column: 13567_2025_1519_MOESM1_ESM.xlsx-Additional_file_1-Unnamed_1
Genes (274): ACAN, ACTN1, ADIPOQ, AGT, AHSG, ALAD, ALB, ALDOC, ALPL, ALPP, AMBP, AMH, AMY1A, AMY2A, ANG, ANPEP, APOA1, APOA4, APOB, APOC3, APOH, APP, ATRN, B2M, BCHE, BST1, BTD, C1QA, C1QB, C1QC, C1QTNF3, C1R, C1S, C3, C4A, C5, C6, C6orf58, C7, C8A, C8B, C8G, CA2, CADM1, CCL26, CD109, CD44, CDH1, CDH11, CDH17, CDH2, CDH5, CELA1, CETP, CFD, CFH, CFI, CHGA, CHST3, CKM, CLEC3B, CNTN1, COCH, COL10A1, COL12A1, COL1A1, COL1A2, COL2A1, COL5A1, COL6A1, COL6A2, COL6A3, COL9A1, COMP, CP, CPB2, CPN1, CPN2, CSF1R, CST3, CTBS, CTSA, CTSB, DAG1, DKK3, DPEP1, DSG2, DSTN, DZIP1, EFEMP1, ENO1, ENO3, ENPP2, ENPP3, ENPP6, ERP44, EXTL2, F10, F12, F13A1, F13B, F2, F5, F7, F8, F9, FAP, FBLN1, FBLN5, FETUB, FGA, FGB, FGG, FGL1, FN1, FSTL1, GAPDH, GC, GGH, GLB1, GOT1, GPI, GPLD1, GPX1, GPX3, GSN, HABP2, HAPLN1, HBB, HBE1, HEG1, HEPH, HPS5, HRG, HSP90AA1, HSPA5, HSPA8, HSPG2, ICOSLG, IDH1, IGFBP1, IGFBP2, IGFBP7, IL1RAP, ITGB1, ITGBL1, ITIH2, ITIH3, JCHAIN, KLKB1, KNG1, KRT13, KRT7, KRT8, LAMB1, LBP, LCAT, LCP1, LDHA, LDHB, LMAN2, LOX, LRG1, LRP1, LTA4H, LUM, LY86, LYZ, MAN1A1, MAN2A1, MAN2B2, MAPK13, MASP1, MASP2, MATN3, MBL2, MCAM, MDH1, MEP1A, MFAP5, MGAM, MGAT5, MIA2, MINPP1, MMP2, MRC2, MST1, MSTN, MXRA8, MYOC, MYT1, NCAM1, NEO1, NID1, NID2, NME1, NOTCH1, NOTCH2, NRP1, OGN, OIT3, OLFML3, PCDH12, PDGFRB, PDIA3, PEPD, PGAM1, PGLYRP2, PI16, PIGR, PKM, PLA2R1, PLG, PLOD2, PLXDC2, PLXNB2, PMEL, POSTN, PPIA, PPIC, PRDX1, PROC, PROS1, PROZ, PSAP, PSME4, PTGDS, PTPRF, PTPRG, PTX3, RARRES2, RBP4, SDK2, SERPINA10, SERPINC1, SERPIND1, SERPINF1, SERPINF2, SOD3, SORT1, SPARC, SPINK5, SPINT1, SPP1, SPP2, ST8SIA4, STAB1, TF, TFRC, TGFBI, TGFBR2, TGFBR3, THBS1, THBS2, TIMP2, TINAG, TNC, TNN, TPI1, TTR, TXN, UGDH, UGP2, VASN, VCAM1, VMO1, VNN1, VTN, VWF, WDFY3, XPNPEP2, YWHAG, YWHAQ, YWHAZ

Column: 13567_2025_1519_MOESM2_ESM.xlsx-Additional_file_2-Unnamed_1
Genes (49): AGT, ALAD, ATRN, BCHE, C1S, C3, C5, C6, C8A, C8B, C8G, CCL26, CD109, CDH11, CFD, CFH, CHST3, CNTN1, COL12A1, COL1A1, COL1A2, COL6A3, COMP, CP, HEG1, HPS5, HSPG2, ITGBL1, LAMB1, LRG1, MASP2, MBL2, MMP2, NID2, NOTCH1, PIGR, PLOD2, POSTN, PTGDS, PTX3, RARRES2, TF, TGFBI, THBS2, TIMP2, TNN, TTR, UGDH, VNN1
